Gene lists read by software from the paper's tables and supplementary files (Rummagene). Names were converted to human gene symbols, whatever the organism studied; row order is not kept.

Genes (2440): GMFB CLINT1 TOMM22 UBA6 UTF1 HMBS ORC3 CDK7 DOCK6 RNF130 HMGXB4 NUP93 ADIPOR2 UBAC1 TMEM161A PHYKPL ALG8 FHL3 SEC31A SPINT2 BRF2 SPRY4 PRKCI RPL21 TEX11 CPSF3 IPO7 SLC38A4 MARCHF6 PTCH2 MYO1B S100A10 NFX1 PODXL RLIM VAMP7 ORC5 MSH6 COIL CUL1 MDH2 SMARCB1 NCKAP5 AIMP1 SLC38A1 TSPAN9 MED23 PSMA2 SEMA4B TSPAN14 GLT1D1 SCAMP4 PSME2 ECSIT RPL9 ITPRIP P3H4 PLCB3 SNX5 RABGEF1 PRPF19 JARID2 ATP5ME DLG5 NCLN PTK7 USP37 ALG10B GOT1L1 KNL1 SLC2A3 SMC3 VDAC1 NEURL4 LPCAT1 NUDCD2 ANKRD26 PCBP4 ING5 ME1 ASXL2 KMT5A FEM1B MINDY2 RIOK2 WDR81 DUSP5 SDK2 ABCG2 CACNG7 INTS1 PTGIS BMPR1A SLC30A6 LDAH PHC2 EPRS1 RCC2 ACSL4 SLC38A2 TXNRD1 PTPN12 NOB1 PRMT5 MED17 IFT27 PMPCA ZFAND5 NDN DUSP9 TNFRSF10A PNPLA2 INTS9 IMMT PCNT ATG101 SPAG5 MTX1 SLF1 UTP4 MSI2 MAT2A RAB11B CDC42BPB UBE2L3 RDH13 RMI1 KIF22 ARL10 PRPF40A ANKFY1 UGCG NOP56 SPTLC2 MAP3K2 PALD1 RPS27 CCNT1 FARP1 MFN2 LRP2 EHMT2 LRP1 TOLLIP DPY19L4 SNX12 FKBP6 BMP7 DUS1L SLC16A3 SACK1D RAD21 PAQR3 RNF213 UCHL3 FIS1 SLC39A7 SMU1 RCBTB1 C19orf33 FADS1 POLR1B PPP4R1 PHAF1 NXF2 TUBGCP5 LYPLA2 TBC1D7 NIP7 TMEM165 ATAD1 PLAA HDLBP LRRC42 SESN3 SLC25A46 SSRP1 DAZAP2 VPS26C USP6NL FHIP2A USP5 ZBTB45 WDR18 RCE1 TMX2 FZD1 KAT7 MRE11 ARPC4 RBX1 RINT1 TRIM28 SUMO2 U2AF1 CTDSP2 WDR26 VPS29 UGP2 NPTN CYB5R3 FANCA ATM RNF215 IAH1 SNX10 RHOBTB3 ANP32E PJA1 ALDH1L2 DDX24 EIF3D SLC12A7 DIS3L CDCA7 BDH2 RTL8B CRYAB TOM1L2 PTPA EIF2S1 CCT3 TTLL1 SYPL1 RABGAP1 RPL14 PFKP CCT7 UCHL5 ZNFX1 USP45 DNAJB11 DCAF7 UBE2M UBL7 ASNSD1 YIF1B SLBP SMG8 PSMD5 NDUFA11 MYO10 PDCD5 TTYH3 KLHL2 UBE2G2 PSMB2 ALG6 FDFT1 CYP4F2 DDOST XRN1 RPS16 ATP6AP2 STXBP2 CCNB3 SF3B3 RRM1 RARS1 YIPF3 RAD23B TIMM8B IFT54 RPLP2 GPN1 RPL35A SPCS3 ITM2C PGAP3 SEC24D FOXA2 ZSWIM8 ANXA3 MAGED2 LAMB2 ZNG1B RBMS1 ALG3 BST2 LIG1 C6orf120 RPL18 NCKAP1L YTHDF3 ARHGEF5 TUSC3 DUS3L DCAF17 RRBP1 TRADD PTPRD IVNS1ABP PLIN2 WDR35 FANCB SLC25A3 BLZF1 MTMR7 SEC62 PPP2CA ORC4 DAD1 ZNF280C SPCS2 ANAPC10 KDM1A PCOLCE LAP3 GTF2E2 BRWD3 TXNIP YME1L1 RPL15 ENDOG HSBP1 RPS3 PRDX1 ITPR3 ENOX1 CDK11B H2AC21 NAA35 USP10 EXOSC7 ITGB1 GATAD2A SLC25A36 TYMS CAVIN1 COG4 PRPH RIOX2 SMC6 ZNF518A TUBB4B GTF3C4 SENP1 OCIAD1 KLHL11 RAB3GAP1 VPS37C ATP1B2 TRAPPC4 INTS2 TMEM63B E2F4 CLIP3 PSMD13 FAM178B VCPIP1 POLK NAE1 REXO2 CCT6A PPP2R5D AAAS SPOUT1 SGK1 ZHX3 VANGL2 ALDH7A1 NRIP1 RNF40 KBTBD4 MYCBP2 SPRTN CDK18 TSHZ3 UBL4A TMEM39A TAX1BP3 RETSAT LAMC1 TMEM131 PIGU IPO9 CDK5RAP3 PANX1 WDTC1 UBR5 HBP1 HIF1A TAGLN DPPA5 MYL9 KNTC1 MMS22L TPI1 TP53INP1 MEMO1 BZW2 ADI1 LRP12 LMF2 RNF167 PLIN3 NDUFA1 TMEM209 HPS6 MAPK1 AP3S1 KIFAP3 PSMC5 SLC7A1 NQO1 BTBD9 TAP1 C5orf15 RPS13 PPP4C SIN3B RPS11 ENO1 FCSK ANXA2 HELLS ACTR10 HROB TANGO6 TRIM24 DDIT4L JAK1 DVL2 NUP188 HSP90AA1 CLCN2 UTP3 CUL2 TRIM35 DYNC1LI1 RNF13 GPBP1 PRPF4 EPS15L1 TSG101 ZFYVE28 TMBIM6 STT3B VPS8 MRPL37 S100A6 GTF2H1 USP13 FBXW8 POLR2C XPR1 DOHH DDI2 PIP5K1A GSPT1 COPG1 ERP29 SLC12A4 GOT1 MTCH2 PEG3 SDC1 ASB6 FLOT2 GINS1 DPPA4 SNURF FDPS CERS5 CCT8 SEH1L HUS1 USP28 DPPA2 NISCH GPN2 OGT MAU2 CTPS1 CYP26A1 TIMM23 MYD88 CLIC5 RIOK3 CCNG1 PRMT9 HAT1 RPS10 GNL3 PIGT MOAP1 HERPUD2 WWP2 KIF12 IER3IP1 GMPPB PIAS4 EMC10 SAV1 MYBPC1 KLF6 ANKRD11 DMWD DHX32 SLC26A2 TRO RSU1 NSMCE1 RRM2 GSR TICRR ACO1 NUTF2 SEC23B CDR2 QTRT1 DSC2 SMARCA5 UBLCP1 NUP85 RPS18 LCMT2 ZNF266 POLR3A POLR2G PRKDC DNAJC11 KIF1B DYNC1I2 ESCO2 LAPTM5 CCNE1 RNF103 FIRRM NME2 EXOSC10 ATP6V0D1 DND1 DEGS1 TBCK WDR75 PSMA5 PTPN23 FZD5 OR52M1 KCTD3 ESYT1 PEX5 P4HB MTMR9 MORF4L1 BNIP3L PHLDA1 NUP160 PIK3CD SMARCA4 TRAPPC6A KLHL20 TRIM44 EPB41L5 VCP REST CLTC RPL23 LRRC41 TCTN1 VDAC2 SNAP23 CCDC69 KLHL7 AASDHPPT SLC4A11 KCTD9 KATNA1 ZNHIT6 CHMP7 KCNK5 CDK9 ETV5 RCC1 INTS8 NUP205 PRKACA ABCC2 MCM6 NSUN2 GPAT4 MZT1 ATL2 ASCC3 RHOT2 SREBF2 SCAMP1 CNOT1 PCGF6 HSPA14 TNR PSMD8 STMN1 P4HA1 ERGIC3 RPL19 SNX3 CUL7 AHCTF1 ITM2A MED12 TUBA4A USP22 UPF1 RPSA KTN1 SF3B1 MACO1 ESRRB ATP2B1 CYC1 SIGMAR1 RPL24 ITCH DNMT1 CTNNA1 PRPF38A RPS23 MTX2 RAB5IF MBD3 METTL9 PTRH2 RPL37 XIAP MCM2 TMOD3 DCAF4 RNH1 H1-1 XRCC3 TRPC4AP TCERG1 ALG13 PAPOLA NUP133 HAUS5 SH3TC2 NFE2L1 AK2 CHMP2B ASXL1 RMC1 ZSCAN10 MSANTD4 TAX1BP1 NAA25 CHD4 MKRN3 SLC6A6 KBTBD2 ITSN1 KEAP1 TAF1A NPRL2 DDX5 TMX1 IPO5 PARP10 TRAF4 TNFAIP1 TEX10 FTMT GABPA HMGCR MCM7 NRM UBE2O MID1 ABCB6 FNTB TOMM40 USP19 PRMT7 RPN2 GABRB3 ATP5F1B NHP2 DDX1 MDN1 VDAC3 XRN2 PLEKHB2 PCLAF FIBP ASAH1 RNF181 URB1 SNU13 SQSTM1 HMGCS1 FAF2 CENPH FZD7 RPS5 SLC4A5 RPA1 SLC35D1 UBXN1 ZBED3 RFC4 RSPRY1 RNF17 ARL5B CSNK2A1 UNC93B1 CCDC127 FAM219B USP24 COXFA4 SSR3 MTFR1L LPGAT1 UNG WLS TMEM205 CANX AP1S1 INTS6 ECPAS TOMM7 POLD4 DDX3X PSMG1 IL17RD WBP1L QRICH1 ANO8 SKI TAF6 AP3S2 TRIM71 MARCHF7 BLTP2 VIRMA SDC2 FBXO31 STX8 POLM RPL22L1 HDAC1 PPP4R3B SLC19A2 BTBD10 OSTC FBXO3 FBXW9 NOC4L GMPPA ZER1 EGFR ATP13A3 RPL22 ASTE1 PML IMPA2 DESI2 FUBP3 UBE3C HSPA8 NCAPH2 N4BP1 ANKRD52 SIRT3 PPP2R3C RNF5 GPN3 VAMP8 MTARC2 PSMB1 DUSP2 H1-5 MAOA WARS1 VPS52 HELZ WDR74 ING3 CREB3L1 EXOC4 ANKRD13A SCAMP3 ATP1A1 YIPF1 PLOD3 HSPBP1 CNNM2 SRP54 SLC35F5 GYS1 SMARCC1 SEC61A2 FBXO30 CLP1 ZMPSTE24 AMBRA1 UCK2 DGKA MACROH2A1 ADAM19 DHFR KLHL12 UIMC1 UTP15 RUVBL2 PSMB4 NPM1 DAG1 PSEN2 FBXO22 PGPEP1 SLC7A3 PSMC4 RIC1 NELFCD THOP1 IDE PAK4 RAC1 FTL AP3D1 CCNB1 FBXO25 SRSF6 LGALS1 IFITM3 PNO1 CDC73 SSR2 SAE1 VARS1 KLF5 FADS2 SLC68A1 KIF20A UBE2V1 CFAP36 CNNM3 FUNDC2 ACKR3 SON LPAR6 TRAPPC13 RPL11 RBBP7 NUDT5 LAPTM4A ERMP1 FTO NGLY1 RPL29 DLAT GADD45B COMMD2 ZBTB35 PIK3CB JADE1 COPS7A RPL7 IGF2BP3 ZRANB3 PLRG1 SKAP2 FBXO6 MAPK3 GTF3C5 KLHL8 PES1 MARF1 POLR2H DDIT4 AOAH RPGRIP1L MED13L SHKBP1 GNG5 EMC8 PSMA7 AMOTL2 ZC3HC1 RBM47 UBE2N COG7 GLS2 SUCO TSPAN2 NUDT21 GLB1 ZDHHC16 ABHD2 SLC20A2 CNOT8 EMD CDK1 NTMT1 KIF15 GBP7 PLEKHM1 MAP3K1 HSPH1 BASP1 PKN1 ALDOA RPL23A NCAPD3 CCNA2 CYP2S1 ELAVL3 ZPR1 MYT1 KCTD17 DCAF15 SLC25A5 PTPRS NPLOC4 CIB1 AGPAT5 TASOR PPM1G CD9 CDK17 BCAT1 UBAP2 DYNLT1 GNPDA2 SPG7 CLCN6 COG8 CRTAP ID1 UBR7 BARD1 CCNB2 NPC1 MYSM1 ABCC4 TRIM27 GSE1 HBEGF LEMD2 UGT3A2 PPID UBAP1 RTEL1 HMCES PLD3 SEC63 FUNDC1 FZD2 COL7A1 GCN1 POLDIP3 CPT1A ILF2 ASPM WRNIP1 KCTD10 SRSF3 TET3 TNKS ASNS NUDCD3 PSMB10 EIPR1 STRAP SLC4A9 RACGAP1 SUMO1 SUGT1 OTUB1 JOSD1 IGF2BP1 TOMM20 DPY30 CDT1 PYGB ABCC5 F2RL1 ABCA7 CAND2 BTG3 ZDHHC20 RAD18 FLNC IFITM2 USP48 SMARCE1 STRBP GRSF1 RPL27A RAB3GAP2 ELP3 ADPGK ATP6V0B DENND10 MT-CO2 POLR1C PIAS2 SDC4 DYNC1H1 RDM1 FOLR1 CSDE1 USP9X GUCY1A1 FEM1C USP36 STMN2 DNAJC7 COPS6 TOMM70 GOSR2 RSRP1 KLHDC8B APPL1 RNF185 DDR1 WDR5 EOLA1 RNF44 KDM5B NDUFS2 NAA15 NOL9 TADA2A UBQLN1 NOL6 PRRC2C SHPRH PMAIP1 SFTPB RNF145 FBXL3 MTCL2 PDE8A LMBRD1 SHMT2 EMC3 GGCX SDHC UBR2 RECQL EIF3I CLIC1 SPSB2 PATJ RPL38 ZNRD2 PARVB TMEM248 CSTB IKBKG PSEN1 APLP1 SLC3A2 EXT2 TXN INSIG2 NFYC FADS3 SEC13 PRKACB TMEM256 PSMD1 PLCG2 SGTA RFWD3 COX4I1 EHD1 VILL PGD IP6K2 CLCC1 FASN ELAVL2 ARMC10 MTMR4 FANCD2 POLA1 STAM POLR2E SLC7A7 CARM1 NANS SOAT1 PPP2R1B COMMD3 SYNCRIP PRR14L FKBP1A FBXL5 ASS1 SELENOS TWSG1 NDUFB10 CYP1B1 DCAF10 PSMB7 YAP1 PTPRF CNOT10 ARAF KLHL27 VAT1 SRRT BTBD2 RPUSD2 TMED9 MARCHF5 PCNX3 FAF1 YBX1 SLC25A13 SLC29A2 YARS1 CYP26B1 ELP5 EHD4 CHST12 UROD NEFL KLHDC2 CECR2 KLHL22 NT5C2 NOP58 TMEFF1 ARHGAP1 TMEM259 SLC30A8 USP34 GMPS PSMA4 HPRT1 GTF2H3 ERMARD UBFD1 ATAD2 CAPRIN1 EFNB1 GRINA WFS1 KIFC1 FRMD8 ATP2A2 RNPEPL1 GNL3L GTF3C3 USP11 GTF2H4 NSMAF RPS12 SLC6A8 HIPK3 SNX18 AUP1 APPBP2 NELFB PGM2L1 FAT3 COL18A1 HEATR5A SLC2A2 DAPK3 DCAKD MED25 RNF216 MROH2B PSMD3 UBQLN2 ZSWIM7 PIGQ BRCC3 CFDP1 PPIL3 UBXN7 SRPRA STK35 RPS9 NOP9 TRIM23 LAMB1 TAB2 DLST MRPL28 DCUN1D1 SVOP SUCLG1 S1PR2 TMED4 ADGRV1 CDC123 RPS14 MPDZ AKAP9 H1-4 N4BP2L2 MTCH1 HAUS6 MARCKS STX5 PSMC2 INCENP UFD1 ELAC2 IFNGR1 GEMIN4 HUWE1 POP1 ATP5MC1 DNAJA2 RPL7A ERCC1 PDCD2L NOAZFP GLUD1 PITPNM1 EBNA1BP2 AMDHD2 XKR5 STIP1 MTMR14 RPL10 ABTB1 DNAJB6 ZMYM2 TMCO1 NAPRT PUS10 PFKL WRAP53 ARPC5 NEMP1 NUP43 DHRS3 RACK1 USP4 NSA2 GID8 ATP6V1F DHX15 MAGED1 FAR1 GATAD2B MDM2 TM7SF2 USP38 PSMB6 CTNNB1 RBIS SLC25A24 ASAP3 MINDY3 AMPD2 PTPN14 CD63 MCM5 KLHL9 RGS19 C5orf22 PARL UBE2Z MIF PABPN1 LTV1 PSMA1 COPS3 PFAS MPDU1 RPL10A DHX35 RHPN2 GPRASP2 PEX11B DNAJA1 GPD1L KBTBD7 HADH MGA VWA5A IFT172 COPS2 CITED2 MCM3AP TRA2A INTS7 COPS4 ABCA3 U2AF2 RPL13 SKIC8 PLOD2 PIEZO1 DYNLL1 TOM1 ATF6 KIF5B ALYREF RNF114 RDX ARPC1B SAR1A NUP155 RFC5 AP2S1 ERF CALCOCO1 NOMO1 PGK1 RAD54B NOP14 SUPT7L ETAA1 DTYMK NDUFA8 ZNF879 TSEN34 NAP1L4 SOWAHC RRS1 TBCD STRA6 PPP6R1 INTS3 FLNA ICAM1 PIWIL2 OTUD5 CCND3 HK2 TNKS2 PSMB3 POLD2 AARSD1 ATP1B1 MOGAT2 CENPA USP25 ALKBH8 MVP RGP1 TMEM88 MTR CDK5 CEP164 TRIM6 NUDT16L1 PI4K2A UQCRFS1 CYFIP1 UBA1 GSTO1 ABCC8 HAUS8 TAGLN2 IMPDH2 ABTB2 SAP18 HNRNPUL2 SEC24A PLXNA2 BOD1L1 GGA1 RBPJ RPTOR NBEAL1 CTPS2 AP2A2 COPS5 PPP3R1 SLC27A3 RUFY2 UBE4A SNX14 ATP5PB SKP1 ATP6V1A AMOT EXOSC8 MBTPS2 EFTUD2 MORC3 ATOX1 XPNPEP1 ABCC1 TARS1 SLC27A1 CALR SPART CCNC CCAR2 IQGAP3 THAP11 SCAF11 PIBF1 AKAP12 SMC2 SAMD8 CUL3 TUBA1C H2AX PPM1J BAG6 NOCT AIFM1 RPL28 CARNMT1 ALMS1 SPPL3 TPT1 TUBB3 DNPH1 NUP88 ID3 TAF7 POLE2 CDK5RAP1 DDX18 GLRX3 ZDHHC13 PTBP3 CEP104 BIRC2 OSGEP UBXN2A PSMB5 PLD2 PDZD4 UPP1 COQ10B EDC4 SLC75A1 STN1 POLE4 ANKRD53 ZNF22 NUDT1 MOCS3 TUT4 MRPL13 CUL4A HAUS4 UCHL1 TMEM9 NBR1 DZIP3 LAMTOR2 LTA4H RIPK4 RPS27L PRRC2A HERC1 MSMO1 ZNF462 NR6A1 ARIH1 AGPAT3 APOE WWP1 INA IMPACT RAD9B CDH1 HLA-F SKIC2 RNF111 FGFR1 SAT1 CAPNS1 EZR JAM2 EGFL7 RHEB ABCF3 TDP2 EPCAM IGBP1 TAP2 BBS4 ARAP3 FNTA SSU72 SRPRB TPM4 DGKH PPP2R2A UTP20 SLC1A3 PHC1 RCHY1 TPRN ANXA5 SPG11 PHKA2 TNPO1 TDG STK38L DHX16 ASCC2 FBXO10 PKM EBP NUP62CL GTF3C1 ATP5F1A DHX30 ARPC3 DPY19L1 SLC4A7 RPS6KA6 SUV39H1 APOBEC3B TMEM33 SF3B2 SPARC SLC44A3 NEDD4 MTHFD1 POGLUT1 CCT2 ME2 PAICS TFDP1 CTH USP7 SELENOF TUBB MED4 POLR2A EXOC5 ABCD3 RPL7L1 ITGA3 CCND1 IFT46 VAC14 UBE2D3 GDPD5 DENR MLH1 CDH2 TIMM17B CHIC1 ITGB7 ERCC6 ZNF804A IPO11 GAPDH ATP5MK TMEM50A EHMT1 ABCC10 RBM39 SRP68 TMSB4X CPNE1 PTOV1 GUCY2D ALG2 HMGCL SPTLC1 NCAPG2 SGPL1 IMPDH1 HMGN1 RPS21 DERL2 IMPA1 TBK1 ABCA8 SERPINH1 ANTKMT GGNBP2 TOPORS LIMK2 RTRAF WASHC5 KDM5C RHBDF2 CMIP COPB2 SH3GLB1 HTRA2 VPS37A CAPN15 SAC3D1 GGA3 FLII NFYB NSMCE4A GDI2 PRMT1 POLI G3BP1 KPNA6 MPHOSPH8 SULT4A1 SLC25A4 CDC45 LAMA5 TKT ADK STEAP2 EID1 SGCB RPL5 OTUD4 GLIPR2 RPL6 GIGYF1 POLR2B SIRT1 PELP1 OGFR VPS33B ANO10 THADA WIZ COPA ATRAID OSER1 HSDL1 EIF3F YRDC COL22A1 ERBB2 COX6C ZNF451 PAK2 PSMD12 RNF6 RPS7 NCAPG NASP ZNF236 UBE2J2 RNF138 DHX38 PSMA6 MORF4L2 SND1 KMT5C VPS16 COMMD4 VIM FOXO4 ADSS2 PHF20 PRDX6 ZMYM3 PPP1CB TPP2 SKIC3 XDH NAP1L1 SPC24 CLPTM1 PRIM1 BCAS3 SLC61A1 TTC21B PSMC1 PPP1CA SOD1 BLOC1S6 APBB3 MROH1 ANKRD13D MSI1 KLHL26 KLHL21 LRSAM1 ZNF224 PSMD9 CKS2 TRAFD1 CENPP ITM2B SYVN1 GRTP1 IMP3 DNMT3A CDC50A PTMA PDCD11 TRNAU1AP SNX9 RBBP4 GIGYF2 PLCD3 ULK3 HSP90B1 TEX19 LMX1B ATP13A1 ZZEF1 SHMT1 TAF2 SLC39A10 PI4KA TMEM135 SAP30 MTA2 SMCR8 KHNYN DAPK1 ATG4B ETNK1 LAMA1 RPL37A NUDT22 POLD1 ZNF780B CPSF2 DNAJC5 MGST1 TSR3 LAMTOR1 CHST9 RNF168 COPS7B RBP1 UHMK1 BLTP3B WDR77 HSD17B10 MTMR12 H1-2 TOMM5 IREB2 S100A11 GTSE1 CRLF3 TBC1D13 UBE2C ALDH16A1 SLC28A1 DNAJC8 RNF10 AZIN1 RTCB RNF115 NT5DC2 ALAD RABAC1 NUP107 RPL30 SLC1A4 ANO6 ZFP57 SMARCAD1 SAMM50 FIGNL1 RNF149 ATF7IP ATP6V0A1 TUBE1 BZW1 MED21 ARF4 NOC3L PEX14 PRTG ABHD17B FANCL AMMECR1L COPG2 ABHD4 DIABLO SERINC1 RYBP TMEM87A ATXN3 CHIC2 NUP62 HMGB2 IFITM1 SCFD1 NF2 DEK ENKUR INTS14 NAV1 PSMA3 BSG PSMF1 VBP1 SEC16A WASHC4 SEC11A TXNL1 SRP72 FTSJ3 KLHL13 GGA2 SNX19 ABCE1 ACTL6A URB2 NEDD8 NUP54 AURKB PPP2CB LZTR1 STT3A EIF3A FDXACB1 NSFL1C ZWILCH MKRN1 AARS1 NPHS1 SPNS1 MLLT3 TFIP11 RP1 ANKRD46 AARS2 PIGN SF3B6 KDM3A NR0B1 TMEM129 NRBP1 BFAR MKLN1 BIRC6 FAM91A1 APC2 PPIF MYH9 DEPDC7 REEP4 TRIP12 RNMT PAFAH1B1 INTS13 YDJC E2F5 CMTM3 PIK3C2A RBPMS2 EMC4 ABHD16A CTNNAL1 UBTF STON2 OTOF EWSR1 CUBN ZYG11B REV3L CRTAC1 GCLM COX6B1 COMTD1 PGLS TM9SF3 RCBTB2 UBR1 MASTL ILK TPR MOV10 GDI1 MCM4 ST3GAL5 CCDC160 RAN SMARCD1 RPS8 ECHDC2 FBXO32 ALDH2 RPS25 RPL27 TEX14 PPP2R1A YKT6 GJB5 DPP3 MGRN1 SSNA1 TXNDC17 ZNF7 SCD5 SRSF2 TM9SF2 RNF4 ARRDC2 CHCHD3 HSD3B7 CENPF NEK2 RNF31 MRPL20 RABGGTB ZYG11A QTGAL ARMH3 RPS29 SKP2 AKAP1 SDHA KRTCAP2 GNB2 HSD17B11 NANOG GLOD4 TM9SF4 PHB1 MUL1 TJP2 E2F6 DUSP14 PEX6 TRIM32 PLSCR1 PUS1 KRT18 CCNF FBXO21 ATP5MC2 BNIP3 ABHD17C LBR CYP51A1 KLHL42 GET3 GART SNX6 AKNA CTBP2 SESN2 CLDND1 METTL6 ISYNA1 CCT5 SPECC1 EEFSEC MIB1 PLK2 XAB2 POLE NYNRIN FSD1 GFOD2 DDB1 CPSF1 DDX46 ELP2 FAM193A ANXA11 SCD MFN1 CEP55 PLAAT3 TMEM59 COTL1 BBS2 DCAF1 DCBLD1 PPP6C LIFR TMEM11 SEPTIN7 BRCA2 POLH TIMM17A GPAT2 HLA-DQB1 ELP1 PPP1R12A KLHL36 BTF3 TTC27 ADCY3 RHEBL1 PDHB H2AZ1 UBE2G1 ARPC2 CCDC77 GANAB SNX4 ADRM1 RPS17 ZFP42 TSNAX AHCY ZWINT CDS2 CUL5 GRHL1 ATP7A NNAT HAUS2 RASSF3 DNMT3B SHARPIN PFDN2 TYW1 ARL2 ATPAF2 CBFA2T2 RPS4Y2 ARL6IP1 BRF1 PRPF8 TMEM214 PSMD4 IER2 KIF23 PAF1 GFPT2 PFDN6 TAB3 PIGS DNA2 MRTO4 CKAP2 NARS1 NEB NMT2 EP300 ADGRA2 RMND5B PPAT SEC61A1 FOCAD PHF5A SC5D PCID2 TAF1C ATG9A NAA38 MCL1 PLCG1 OPLAH SMARCD2 CKB ELOB ZMYM4 POLR1A CDCA4 SLC35F2 PJA2 RFC2 KBTBD8 WSB1 PIK3R4 MINDY1 RFC3 TECR TRIP13 INTS5 DIP2B TAPBP FLNB LARS1 KRT19 POMT2 PPIA GALK1 CUEDC2 DRG1 ACBD6 ATP9A DUSP16 TTC9C PSMD7 HAUS3 NONO SUMO3 NOP53 PAQR6 ERGIC1 SSBP3 PRDX5 TSPAN31 TFCP2L1 NUB1 GPHRA RIF1 HCFC1 PCNA BCAS2 FAM199X TLE5 UNC119B PSMD11 CSNK2A2 EDA2R UBASH3B SPCS1 RMDN3 ANP32B BHLHE40 COG1 GARRE1 GHITM GRIP2 SEC23A ADCK1 CRNKL1 TOP2A RPS15A INPP5D LACTB2 SNAPC3 RNF220 ACSL3 MTREX PPP5C MAN2C1 SET INTS10 ERCC2 RPL26 SLC29A1 CMKLR1 ZC3H7A VMA12 VCL PSMD14 SRSF1 CD151 SNAP47 UQCRC1 UBAP2L YIPF4 TMEM170A MRFAP1L1 ENC1 SYTL4 OGA FAM120A MCMBP OTULIN PSMD6 VPS35 PEX19 L1TD1 CAD NDFIP2 PATZ1 TRAF3 BTBD1 ATP6AP1 FZR1 RPN1 SRSF7 WDR12 VIPAS39 NUP98 RPS27A ATRX CNOT11 RPS24 RBCK1 INTS11 LAS1L RSL24D1 ARRDC4 TMEM179 TTC21A WDR43 CXCL12 CUL4B ETFA DHX36 SUN1 KPNA2 HSP90AB1 SINHCAF RPL4 AQR RPS26 PTCHD3 TNPO2 PPRC1 MAEA GSK3A ASF1A DHX57 NCAPH GEM VPS36 WDR36 VPS26A TIMM50 TTC3 DNPEP RPL12 STRA8 ERCC6L ATP6V1B2 SARAF TBC1D15 ABCF2 ABCA2 MTF2 MSH2 TBCB MIGA1 DSP AMOTL1 NDUFB6 CISD1 ALG1 CBX1 IFT43 ARMC5 LRRC58 HAX1 HEATR1 ADAD2 FCF1 LIN7C TANC2 AP2A1 STAM2 PCM1 AGTRAP DNMT3L CCIN HDAC3 DNAH10 EML3 COPZ1 HECTD1 PTPRG PAN2 USP32 RPL8 GLUL UHRF2 PHLDA2 PURA ATP11A NUCLEOLIN FKBP4 CRABP2 MIDN BANP ARL4C CD81 LARP4 NES ATIC TUFT1 WTAP PSENEN POLA2 POLR3B ANKUB1 TRAM1 AP4B1 FAU VPS13A PGAM1 MSN SKIL PSAT1 CRLS1 EPM2AIP1 MYOF AJUBA WDR6 TRDMT1 CDK6 RAB8A KCMF1 RPL34 HSPBAP1 CDK4 GNB4 RASSF8 POLR2D HSPB8 SUPT16H MBOAT7 KIFBP CRIM1 DENND4C SEPTIN1 TRAPPC12 YPEL5 GADD45A AP1G2 ZRANB1 SMS SNX2 MANBA DDHD2 FBXL6 SURF4 MPZL1 WAPL PLEKHH3 GPRASP1 KLHL24 BRIX1 TBC1D17 PITHD1 CYBA PLSCR3 EIF2AK1 ZNF281 COL4A2 PNLDC1 RO60 ITGAV FLCN TMEM222 NOL11 ARCN1 USP14 HERC4 UXT TIPRL TRRAP PSME4 RPL13A MED29 NCOA3 OFD1 DNAH1 ITGA5 RAE1 ZC3H7B SHPK MCM3 SF3A1 MRPL15 IGF2BP2 MUTYH NMT1 CPEB1 ZC3H14 BRIP1 AGPAT4 PDE12 MRPS17 NUP37 RPS4X ARL8B SMIM14 NPEPPS BRAP PIGV PEG10 DHRS13 DCUN1D5 SERINC3 DOP1B PPP1R15B SUPT6H LDHA MELK DPH1 B9D1 AKR1B1 TALDO1 CDC42BPG EXD2 ECT2 PFKFB3 RPLP0 VEZT NCSTN MBOAT2 RTTN ATXN10 CERS6 RPS20 WDR45 PSMD2 GADD45G DNAJA3 TMEM64 TRIM59 NPRL3 NCOA4 COX14 UBE4B KPNB1 DRG2 ZSWIM4 VPS18 MRPS30 ATP6V0A2 CTC1 SF3A3 ZFAND2A DERA TECTA SLC2A1 GOLGA7 DHX40 FANCI GNB1 PIGK ATR TMEM41B HMOX1 PRELID1 GBF1 NPDC1 TERF1 DUSP1 RPL36 GTF2A2 RPL35 DHDDS IPO8 ANAPC5 RNF128 CREB3 TRAPPC1 SYNJ2BP CLIC4 CPSF7 PTTG1 EPS15 ATP6V1H CCDC47 CLCN5 FGD1 SETDB1 CDK2 SENP3 PIPOX EXOC3 GPRASP3 MSTO1 TSPYL1 HUNK UBA3
Column: cdd201754x2.xlsx-Summary-Unnamed_10
Caption: Click here for additional data file

Genes (1457): H1-5 ANKRD13A INTS2 CLPTM1 SLC75A1 PLOD2 FLNB RPL35 TMEM179 CCT3 PTCHD3 ARPC5 PLD3 DPPA5 CYP2S1 SEC11A KMT5A APPBP2 RABGEF1 CERS6 PRPF8 ZYG11A VEZT ANXA5 POLR2E NPHS1 EMC3 ARL6IP1 EXOSC7 DHDDS F2RL1 NRM HSPBAP1 SUPT16H BIRC2 GNB2 CSTB TARS1 NAA38 CLDND1 CDK4 SPOUT1 FTMT PCLAF DHX57 H1-4 CFAP36 SNURF IREB2 COPS7B TLE5 ETV5 PAK4 XRN1 TALDO1 ITGAV TAB2 NUP107 SF3B3 ATP5F1B APLP1 CUBN MAU2 MPZL1 SRPRB PPIA CTDSP2 SQSTM1 LRRC58 PSMB6 GPN1 MAGED2 RPLP0 TMEM9 TRIM28 TFDP1 MAGED1 ACSL4 CYP1B1 PTBP3 DUS1L KIF12 NUCLEOLIN TOMM20 LIG1 KLF6 TAGLN KLHL24 SACK1D RPL37A MCM6 CENPF PIGS SLC7A3 RPL15 ELP2 MIB1 RCBTB2 NISCH KLHL21 NUP155 RPN1 PSMD8 NCOA3 OTUD4 DNAJC8 SGCB ATPAF2 CISD1 IMPACT SPART PLAAT3 KLHL26 ATG101 SDK2 PLSCR3 MANBA SSR3 RSPRY1 ADPGK DNAJC11 DMWD POLR2G RUVBL2 ASS1 OTOF AKAP1 RNF111 SLC38A4 RETSAT AQR PHF5A DPY19L4 NEK2 UNC93B1 NCOA4 SAT1 KCTD9 SARAF MRE11 PRMT5 FBXO10 ACKR3 CUL4B GPRASP2 SIN3B FAM219B GINS1 IFITM2 NONO FADS1 UBE2G1 RTRAF LARP4 KEAP1 FSD1 IPO11 TMEFF1 LDHA PSMA6 BFAR OGFR PEX19 SUGT1 CPNE1 STK38L PLD2 PJA2 NANS APOBEC3B PEX5 WDR81 PSMA5 ZDHHC13 GDI1 IMMT PIAS2 SEC61A2 TOM1 NSMCE4A CYP4F2 ADRM1 SLC26A2 PRRC2A PSMB10 SLC28A1 GLT1D1 SKAP2 TXNIP ORC3 SGK1 NOP58 FLNC NPRL3 CIB1 CEP164 PSMA1 SSBP3 CLTC ETNK1 DENR PSEN1 HEATR5A CALR PKM ISYNA1 RPS13 YME1L1 PLCG1 IMP3 RBBP7 RPS18 PLOD3 ZNHIT6 MDM2 ABCC5 EGFR ANO10 JAK1 ANKUB1 DUSP16 PSAT1 PRKDC ATP5MC2 CLIP3 SLC4A9 STRA6 CCND1 VPS37C DEGS1 TRAPPC6A CYP26A1 PCNA RPL18 HAT1 PSMD12 KLHL12 RNF115 TOMM5 GOT1L1 PTRH2 TNKS RBIS VDAC2 BRF2 ZC3H7A SOAT1 STT3A TPRN PHC1 EIF3D SREBF2 ETFA EPB41L5 USP14 DHX16 SLC1A3 U2AF1 ATF7IP ID1 RDX KDM5C MCM4 ASB6 IGF2BP1 H1-2 RPS12 SIRT1 PHKA2 HSPB8 SMARCAD1 NBEAL1 CECR2 TRAF4 SLC3A2 PURA IGF2BP3 DAG1 HMGN1 TRO TSPAN9 POLR1A SRP54 UTP20 ZWINT ARHGEF5 MYO1B CDR2 DDB1 COMTD1 ITM2C BMP7 DNA2 MSN SURF4 RTEL1 UPP1 DCAF4 NOMO1 KLHL13 DOP1B MDN1 KRT19 NXF2 KIF23 PIBF1 PIGN TRIM44 TEX10 GRHL1 SELENOS TMEM131 CDC42BPB NRBP1 BSG SCAMP1 MPHOSPH8 RABAC1 PEX6 COX6C MCM5 DDX18 ARL10 YKT6 MRPL15 PRMT9 NPTN GNB1 PDCD2L FBXW8 UIMC1 PHYKPL PIPOX ATXN10 IFT43 KCNK5 RPL29 ITGA3 UHMK1 FANCI FUBP3 PITHD1 UBXN1 ERBB2 SCD5 TECR FANCA RPL8 RPL7L1 ZNF879 POLR1B RNF213 CCNB2 ATP1B1 PPP2R1A ATP5PB CTNNAL1 GATAD2B CCNB1 CYB5R3 IFT172 CDK1 CNOT8 MSTO1 CCT5 P3H4 OGT ATF6 ATP13A3 RPL5 ATP6V0A1 CAVIN1 EML3 STAM ST3GAL5 USP34 TASOR IFITM3 DNAJC7 TMEM41B STXBP2 RPS8 ZNF280C KNTC1 ABCE1 SLC35F5 NOCT CHST9 XKR5 OSGEP UBE2O ZNRD2 UBXN7 YDJC SNX4 DND1 HSPH1 ZFP42 RPLP2 SMARCA5 MYH9 TERF1 HAUS6 TICRR MINDY3 PDCD11 RPL27A OFD1 CLIC1 AARSD1 SET ATL2 MINDY2 IPO7 JARID2 ABHD2 USP13 PIGQ GMPS MCM7 STK35 ALG13 SUMO2 TKT CNOT10 RPL13A EPCAM FANCL OTUD5 RPL35A IFT27 MBOAT7 POMT2 TNKS2 FAU PRKACB UBE4B PEG3 ANO6 H1-1 H2AX QTRT1 AGPAT5 DCAF7 SLC35F2 DHX40 MYD88 XPR1 ATP6V1A SYPL1 ECPAS TANC2 ARIH1 SDC4 ARL4C PKN1 PSEN2 WDR6 JOSD1 RSL24D1 SPRY4 NHP2 VPS8 METTL9 AMOTL2 IMPA2 DTYMK RPS16 CENPP ADK UBE2D3 CBFA2T2 MORF4L2 STRBP COX4I1 PLEKHB2 CUEDC2 STIP1 RABGAP1 BCAT1 TRRAP SF3B1 TFCP2L1 UTP3 CUL5 E2F4 AP2A2 CD63 MRPL20 PLIN2 CCT6A CCNF PCOLCE NSA2 NAA25 UBA6 HMGCS1 CDC50A PPM1J SSNA1 PCGF6 PFAS PYGB LRP2 ABCC10 RNF10 MORC3 TBC1D17 REST NPC1 RTCB TOLLIP RNMT VCL SLC25A3 MCM3 NUP205 SESN3 APPL1 CAD DENND10 METTL6 MAPK3 UBA3 PHC2 SGPL1 ASXL1 GGA3 RPL7A WASHC4 TCERG1 FAM199X DUS3L ZC3H14 IMPDH1 FEM1B DHRS3 GIGYF1 VPS37A CRIM1 TMEM205 NGLY1 BASP1 IPO8 CAPN15 SERINC1 PHLDA1 RAD23B UGT3A2 FASN UBE2J2 PSMD14 RPL13 MIGA1 FHIP2A AGPAT3 ARCN1 RBMS1 SND1 ITGB7 ARAP3 TNR TAX1BP1 ZNF518A JAM2 RNF168 BANP CDK7 SNX5 POLD1 FLII CERS5 KHNYN CDT1 SLC2A3 RPS4X RPS3 HDLBP PSMD5 PPP6C YIPF1 ASPM SIRT3 TNPO1 RBP1 CDK2 SMARCA4 TTC27 TMEM135 PIGK MARCKS VPS35 USP19 CLIC4 APOE PFKL GUCY1A1 GET3 RPS15A EIF3A RBPMS2 LMBRD1 ELP5 RPL38 PRDX1 CDCA7 LAPTM5 ZNF22 ALDH2 SF3B6 NDUFA8 ARRDC2 DYNC1H1 ACBD6 PRIM1 SF3B2 AKR1B1 CARNMT1 RPL4 NEDD4 POLR3A TAB3 MIDN DIS3L ATP1A1 SPSB2 VAC14 ATP9A CTBP2 RDM1 RPL24 MSH6 TIMM17A GTF2H4 EIF2S1 KBTBD7 PGK1 MSANTD4 EHD1 MAT2A SGTA VAT1 UNC119B CREB3L1 RHPN2 SCD PLCD3 LARS1 SNX18 SDC2 SUMO1 PEG10 PSMD2 ULK3 RPL37 SEC23A ATP2A2 RPL27 GPAT4 RGP1 VPS13A RMDN3 CTC1 RMND5B PSMC1 PPP1CB CHMP2B YBX1 EHMT2 DNAH1 ITCH TRAPPC12 TOMM40 SPCS1 NPLOC4 FIS1 ZBED3 CEP55 SMIM14 TSEN34 CCNB3 LPGAT1 NIP7 TMBIM6 NBR1 CLINT1 FADS3 ANP32B LIFR TUT4 P4HA1 EFNB1 UBASH3B DERA KTN1 UTP15 ORC5 QRICH1 CHST12 GGA2 DGKA FZD2 MKRN3 MAP3K2 CYP26B1 WSB1 TAX1BP3 CCT8 HIF1A YIPF3 SIGMAR1 UBE2C HELLS CAPRIN1 TMEM88 RPL9 ASCC3 INTS3 BLOC1S6 GCN1 CDC45 MKLN1 GEMIN4 CUL7 NANOG MID1 COPS3 RNF114 POLR2D MTX1 RNF103 PPP3R1 NQO1 PCM1 DLG5 NCKAP5 GBP7 CTNNB1 SNAP47 EZR ABCA3 TP53INP1 DPPA2 RPSA RPS24 POLR2C CTH KIF1B LAMA1 FTSJ3 FZD1 DVL2 HIPK3 RHEB NUP85 CDC42BPG ASNS RPL7 CALCOCO1 KLHL27 RPS27A COX6B1 UBE2G2 TPM4 XPNPEP1 RCC2 TET3 TAP1 TRAPPC13 GTF3C3 GGCX SPAG5 DIABLO PFDN6 ATP2B1 TOPORS TM9SF3 HUWE1 RNF138 ZNFX1 SHPRH HAX1 CRTAP TSPAN14 TEX11 SETDB1 WDR75 PABPN1 VPS18 N4BP1 CCT7 TMEM39A AK2 C6orf120 SPARC AKNA CMIP PRMT1 RBPJ NELFB WDR5 RNF149 RPL30 RECQL SEPTIN7 UNG ID3 PIEZO1 PPRC1 TSPAN2 GRINA RRM2 NUP88 POLD4 KBTBD8 RPS4Y2 PMPCA HLA-DQB1 TMEM259 CCDC47 ATP6V0D1 ABCA2 PSMB7 HPRT1 PPP1CA WBP1L FLOT2 SPG11 FANCB RAD54B TMEM50A KDM5B GNB4 SPPL3 UBAC1 WDR77 ZNF451 KLHL9 C19orf33 NUP188 AHCY RNF215 RPL14 SLC44A3 ACTL6A CITED2 FANCD2 EXOSC10 TMX2 ACO1 PPAT SLC25A5 SLC2A1 FAF1 NRIP1 ATG4B RFC5 FADS2 ABCA7 BTBD2 PLK2 PSMG1 BHLHE40 ACSL3 NUP133 IMPDH2 UTP4 TOMM70 VDAC1 DUSP5 SLC27A1 SEC61A1 CRTAC1 MYL9 HSPA8 EMD SCFD1 SLC30A6 TOP2A DDR1 RPL36 HTRA2 KRTCAP2 FBXO21 TMX1 DEK EPM2AIP1 RNF4 SH3TC2 HMGB2 RPL6 ELP3 USP48 INTS9 KPNB1 AAAS SERPINH1 PNO1 XDH USP5 PODXL WDR74 CDK9 CPSF3 DYNLT1 PSMD3 PSMC2 LRSAM1 DNMT3L SEC63 RPA1 NAP1L1 MORF4L1 NYNRIN ATP6V0B TRPC4AP DNAJA1 FOXA2 COMMD4 LAMB1 CPT1A CCNC LMX1B COPG2 CEP104 RPL21 ME1 RASSF3 TMED4 PHLDA2 WFS1 GLUL GLIPR2 GADD45G RPL23A HSP90AA1 SLC29A1 PLXNA2 PTPN14 TECTA TAP2 KLHL36 REEP4 CCAR2 HERC4 POP1 PEX14 NOC3L MSI1 VIRMA GARRE1 MOCS3 NSFL1C DEPDC7 RUFY2 VIM MPDU1 FBXO3 DDOST SLBP NCKAP1L NSMAF RPS10 INPP5D MGA CAND2 AGPAT4 ZMYM4 BRAP MTX2 ITM2B CRABP2 SINHCAF STX8 PCNT GCLM CMKLR1 TRIM6 PES1 WLS NOL9 DOCK6 PIGU RPL10 SRP68 IL17RD NAA35 L1TD1 ELAVL2 NOAZFP DZIP3 SUV39H1 IFITM1 LGALS1 ALG8 TCTN1 GTF3C4 USP24 BTF3 KIF5B PGD CNOT11 ABCD3 IQGAP3 LPCAT1 NFE2L1 TWSG1 MDH2 MBD3 WTAP SHMT1 RNPEPL1 FARP1 ITGA5 NCAPH POLR2B SRP72 INTS5 VARS1 MROH2B HSD17B11 CANX TAPBP COPS7A CCNE1 USP9X USP28 ATP6V1H DIP2B ANKRD26 UBE2V1 KRT18 NES ANXA2 OGA GSPT1 DPP3 GYS1 TAF7 PAICS TEX14 PRDX6 RAD21 GPAT2 ATP6V1F NCSTN PFKFB3 GLRX3 LIMK2 MKRN1 SPCS2 TNFRSF10A DNMT3B LAMA5 PALD1 POLE ENO1 RPL34 LAMC1 PCNX3 SLC6A6 LAMB2 NUP62CL LMF2 FAM193A PSMD1 FBXO32 TAGLN2 UPF1 ENOX1 SEC23B ECSIT NDN IER3IP1 NOP56 RPS25 GGA1 DNAJA3 AUP1 SMARCD2 NSUN2 HAUS4 ZSCAN10 SENP3 PTPN23 PRPH USP7 HECTD1 PPM1G HSP90AB1 BARD1 HMGCL WDR36 IKBKG TRIM32 MCM2 UBAP1 PIWIL2 GOLGA7 SRSF3 HMOX1 ESCO2 UQCRC1 ZFP57 OSTC AP2S1 PRDX5 PTCH2 NPM1 UBQLN2 RIF1 SLC4A5 BTBD9 FUNDC2 MZT1 AMOTL1 HUS1 GTF2H3 TBC1D13 DNMT3A DNPEP SAMM50 TRIM71 USP25 TRIP12 ZNF804A SVOP ADI1 URB1 RPS9 STMN2 SLC27A3 PSMB3 DDX1 RACGAP1 VCP PSMC5 TUSC3 UBE2N CLCN5 SAV1 NNAT POLR2H CREB3 PTOV1 AIMP1 ABCC2 ABCC4 HSP90B1 GNL3L RBM47 DDIT4L KLF5 NCAPH2 FOLR1 LRP1 SPTLC2 JADE1 STRA8 WDR26 TTLL1 GOSR2 NFYC PNLDC1 KIFC1 ERGIC3 DPPA4 ZNF462 MCL1 CUL4A ANXA3 MAP3K1 TNFAIP1 ZNF281 GPRASP3 NOP9 SEC31A RPS5 RPL28 SLC39A7 KIFAP3 PLSCR1 TRIM35 OPLAH PPP6R1 DCUN1D1 CLP1 C5orf15 PARP10 PPP4C RPS20 RPS14 HMCES PSMD4 PLAA LAS1L ITGB1 TBC1D15 BRWD3 RNF31 PRTG SEPTIN1 PSMA2 ZNF780B GLUD1 RNF5 RHBDF2 MED13L FBXO25 BRIP1 ALG2 RACK1 SNX9 ANKRD13D PDZD4 EXOC4 NR0B1 TUBB3 FIRRM TMCO1 KDM3A KCTD10 URB2 ARL2 MROH1 ASCC2 SLC7A1 TRAF3 RNF128 TTC21B IFNGR1 ASAP3 NOP53 COMMD3 RPS17 ERCC6 CLIC5 ZDHHC20 PMAIP1 FCF1 NEDD8 PJA1 CHIC2 GATAD2A SPRTN SYNCRIP UQCRFS1 DDHD2 CHCHD3 ARPC2 EXT2 TDG UTF1 PGPEP1 BZW1 UBR5 ELP1 POLE4 NUB1 MYOF DCBLD1 POLR2A NUDT5 CNOT1 OTULIN SNAPC3 G3BP1 RNF130 SUMO3 PUS1 CYBA ZBTB35 COTL1 CUL1 GMPPA COL22A1 CRYAB FDPS ARMC10 GAPDH AP3D1 EPS15L1 GDPD5 PPIF PPID GSE1 ADGRA2 GBF1 SPINT2 SMARCC1 ECT2 MTMR12 AKAP12 DRG1 ATP5MC1 PIK3C2A RPL22L1 STAM2 CPEB1 NOC4L KPNA2 DUSP1 PFKP TMEM161A ELAC2 DNAJB11 GSR LRRC41 CPSF1 DHX15 CTNNA1 PML NUP37 USP32 RPS23 COL7A1 EMC10 GNG5 GSTO1 BIRC6 SLC25A4 IFT46 DYNC1I2 EOLA1 TRIM27 SAR1A MYO10 SLC7A7 HEATR1 IER2 CCDC69 DCAF17 PRKACA ILK ZFAND5 ALAD KDM1A AZIN1 RRM1 SLC25A24 GTF2A2 DUSP2 SDC1 PAQR6 CCT2 RPS11 DAZAP2 SAP30 CD151 STMN1 SOWAHC FAF2 PSMB5 DDIT4 IFT54 UBA1 ALKBH8 ZNF236 WDR35 DDX5 ABCC8 FLNA MTCH2 AASDHPPT RARS1 NOL6 COPA TTYH3 AARS1 RP1 CSDE1 PATJ EPS15 UBQLN1 PSMA4 TPR SHPK ESRRB EIPR1 AIFM1 VPS26C BRF1 UFD1 DCAKD CMTM3 INTS11 FGFR1 STX5 TMEM129 MFN1 PLCB3 DSP POLDIP3 ATP6AP1 VWA5A GABPA FZD5 RPS7 H2AC21 MTCL2 ABCB6 SPECC1 RAD18 TMEM59 ZRANB1 ALG6 SLC2A2 FZR1 RPN2 SLC4A7 GFPT2 WDTC1 ATP11A MCM3AP MOGAT2 DSC2 TTC3 TXNRD1 RNH1 DUSP9 PPP2R5D CDK6 SELENOF MARCHF6 RAC1 ELOB CDK17 INTS13 TUBB GART TOMM22 VPS33B ZSWIM8 SLC39A10 SC5D BST2 CENPA MED23 MUTYH ENC1 ZMYM3 ARHGAP1 MPDZ LBR PRR14L ATP7A NASP HERC1 H2AZ1 MAEA RPL19 KBTBD2 RPL26 DDI2 TRIM24 MTFR1L DNAH10
Column: cdd201754x2.xlsx-Fold_Change_by_Protein_Type-Unnamed_10
Caption: Click here for additional data file

Paper: PMC5442473
